Paper: PMC3368719
Gene lists read by software from the paper's tables and supplementary files (Rummagene). Names were converted to human gene symbols, whatever the organism studied; row order is not kept.

Column: 1297-9716-43-19-S2.XLS-Sheet1-Unnamed_2
Caption: and their fetuses remained PRRSV-negative throughout the entire experiment. All inoculated dams became viremic (10**2**)  Additional file 2Virological, PCR and FISH findings in female fetuses  Click here for file
Genes (10): ATP5PF, F10, F11, F12, F2, F3, F5, F7, F8, F9
